Paper: PMC13630107
Gene lists read by software from the paper's tables and supplementary files (Rummagene). Names were converted to human gene symbols, whatever the organism studied; row order is not kept.

Column: lupus-13-2-s001.docx-1-ACP5
Genes (38): ADA2, ADAR, AIM2, AIRE, BACH2, BANK1, BMP6, C1QA, C1QB, C1QC, C1R, C1S, C2, C3, C4A, C4B, C5, C6, C7, C8A, C8B, C9, CARD14, CGAS, CHMP6, COPA, CR2, CTLA4, CXCL10, CXCL9, CXCR3, CXCR5, CYBB, DHX58, DNASE1, DNASE1L3, DNASE2, RIGI

Column: lupus-13-2-s001.docx-1-DOCK11
Genes (36): DOCK8, FAS, FASLG, FCGR2A, FCN3, GALR3, GP6, GPR39, HOXB1, IFIH1, IKZF1, IL17RA, IL1RN, IL2RB, IL36RN, IRF2BP2, IRF3, IRF5, IRF7, ISG15, ITGAM, JAK1, KRAS, LPIN2, LRBA, LSM11, MAN2B1, MAVS, MEFV, MFGE8, MLPH, MVK, MYD88, NCF1, NLRC4, NLRP12

Column: lupus-13-2-s001.docx-1-NLRP3
Genes (37): NOD2, NRAS, OAS1, OGFRL1, OTUD1, OTULIN, P2RY8, PACSIN1, PADI4, PDCD1, PDE4A, PEPD, PIK3CD, PLCG2, PNP, PRAMEF13, PRF1, PRKCD, PRKDC, PRPF18, PSMA3, PSMB4, PSMB8, PSMB9, PSTPIP1, PTEN, PTPN11, PTPN2, PTPN22, RAF1, RAG1, RAG2, RBCK1, RELA, RIGI, RNASEH2A, ZHX2

Column: lupus-13-2-s001.docx-1-RNASEH2B
Genes (36): RNASEH2C, RNF31, SAMHD1, SAT1, SEC23B, SERPING1, SH2B3, SH3BP2, SHOC2, SLAMF1, SLC29A3, SLC7A7, SOCS1, SOS1, STAT1, STAT2, STAT4, STING1, TALDO1, TLR3, TLR5, TLR7, TLR8, TLR9, TNFAIP3, TNFRSF1A, TNFSF13B, TNFSF4, TNIP1, TRAF6, TREX1, TRIM25, TRIM47, TYK2, UBA1, UNC93B1
